Paper: PMC12522263
Source: Rummagene, which extracts columns of genes from supplementary tables. Genes are given as human symbols even where the study used another organism, and not in the table's order.

Column: 40001_2025_3213_MOESM1_ESM.docx-0-Gene
Genes (6): ANGPTL1, CASP8, FNIP2, GAPDH, MEOX2, ZNF780B
